Paper: PMC5727298
Source: Rummagene, which extracts columns of genes from supplementary tables. Genes are given as human symbols even where the study used another organism, and not in the table's order.

Column: CAM4-6-2942-s001.docx-0-Gene_Symbol
Caption: CA into hematopoietic progenitor (CD34+ CD38+Lin−; HPCs) and stem (CD34+ CD38−Lin−; HSCs) cells (Fig. **S1**)  Table S1. Top ten genes differentially expressed between normal and CML HSCs. Table S2. Top ten genes differentially expressed between normal and CML HPCs. Table S3: Top ten genes differentially expressed between normal HPCs before and after in vitro culture without IM. Table S4. Top ten genes differentially expressed between normal HPCs before and after in vitro culture with IM. Table S5. Top ten genes differentially expressed between CML HPCs before and after in vitro culture without IM. Table S6. Top ten genes differentially expressed between CML HPCs before and after in vitro culture with IM. Figure S1. Purification of HSCs and HPCs. Figure S2. Effect of IM on the proliferation of HPCs derived from normal (NBM) and CML bone marrow  Click here for additional data file
Genes (20): PCDH9, GAS2, DPP4, FIGN, PLAG1, HPGDS, RXFP1, ETV3, EMP1, CACNA1D, ABI3BP, NR4A1, METTL24, SKIL, PTPRD, MSMO1, CPA3, PIEZO2, TAFA2, MAMDC2

Column: CAM4-6-2942-s001.docx-1-Gene_Symbol
Genes (17): PIEZO2, KCNA3, SKIL, CRHBP, DHCR24, RXFP1, NBPF14, ELANE, HCAR3, ZFP36, KYNU, ANGPT2, ID2, ARHGAP32, IRF8, MSMO1, SCN9A

Column: CAM4-6-2942-s001.docx-2-Gene_Symbol
Genes (19): IL7R, JUN, RGS1, CCL2, S100A8, MSMO1, NR4A1, CYP1B1, NR4A2, DHCR24, MMP12, FOSB, MRC1, KLF4, FOS, GYPA, DUSP1, AREG, TNFAIP3

Column: CAM4-6-2942-s001.docx-3-Gene_Symbol
Genes (20): RGS1, ZFP36, MMP12, HBG1, TNFAIP3, FOS, JUN, MRC1, S100A8, KLF4, MSMO1, DUSP1, FOSB, GYPA, IL7R, GYPB, AREG, NR4A2, DHCR24, CYP1B1

Column: CAM4-6-2942-s001.docx-4-Gene_Symbol
Genes (20): PBK, CXCL8, JUN, KIF20A, FOS, CD40LG, NR4A3, AREG, FOSB, CDK1, ARRDC3, GYPA, NR4A2, DUSP1, HMMR, PLK1, HBA2, CYP1B1, DLGAP5, PSAT1

Column: CAM4-6-2942-s001.docx-5-Gene_Symbol
Genes (20): SLC7A11, NR4A2, ARRDC3, CYP1B1, PLK1, AREG, HBG1, NFKBIA, HBA2, JUN, NR4A3, GYPB, NFKBIZ, GYPA, DLGAP5, CDK1, FOSB, FOS, DUSP1, KIF20A
